Paper: PMC9314978
Gene lists read by software from the paper's tables and supplementary files (Rummagene). Names were converted to human gene symbols, whatever the organism studied; row order is not kept.

Column: PATH-257-239-s002.docx-1-HUGO_symbol
Caption: in the progressed component: APC and TP53 (Table 2, Figure 2, supplementary material, Table **S1**)  Table S1. Differentially altered CGC genes in MLH1‐proficient and MLH1‐deficient lesions  Click here for additional data file
Genes (34): FLT4, BCORL1, KMT2A, MUC4, POLD1, ERBB2, NUMA1, BRCA2, ACVR2A, EPAS1, KMT2C, TNFAIP3, PBRM1, RNF213, AXIN2, GRIN2A, FAM47C, SETD1B, SMARCA4, IRS4, OLIG2, CREBBP, CDK12, KMT2D, CIC, MN1, RNF43, SETBP1, AR, BAP1, ERBB4, ZNRF3, BUB1B, ATM

Column: PATH-257-239-s001.xlsx-all_driver_genes_15-4-2020-Unnamed_2
Caption: [19, 21, 22]. All mutations and their annotation are included in supplementary material, Table **S2**  Table S2. Variants in differentially altered genes (both MLH1‐proficient and MLH1‐deficient lesions)  Click here for additional data file
Genes (36): EPAS1, OLIG2, KMT2C, AXIN2, ATM, ERBB2, NUMA1, MUC4, AR, APC, ERBB4, GRIN2A, TNFAIP3, BAP1, PBRM1, RNF213, FLT4, BUB1B, CDK12, RNF43, SMARCA4, ZNRF3, KMT2A, IRS4, FAM47C, BRCA2, MN1, KMT2D, TP53, POLD1, BCORL1, CIC, SETD1B, SETBP1, ACVR2A, CREBBP
